Paper: PMC9706707 (part 5 of 20)
Source: Rummagene, which extracts columns of genes from supplementary tables. Genes are given as human symbols even where the study used another organism, and not in the table's order.

Column: mmc8.xlsx-All_conserved-Unnamed_7
Genes (997): MYBPC3 DBT TPPP2 ADA SLC9A3 ZC3H18 LRRC1 SCARB1 PTPRF RBFOX1 TSC22D2 DRD2 VEPH1 MFAP5 ADAMTS17 GPATCH2 EIF2D NOXA1 SYDE2 THSD7B MKX NDUFS3 FOXJ1 NDUFA10 CDC42EP3 SRPRA VPS13D SLC38A7 STK3 SRSF3 DCLK2 SLC40A1 EN2 NOL6 ODF1 BEST3 SLC16A13 SACK1G JCHAIN CHMP2A TNFAIP6 GRM3 SLC66A1 MEIS2 PCSK4 AGR2 PLK3 KLHL1 MYF6 ACAN RBPMS FOXN1 GSE1 TOR1A RGR SORBS1 IL21 PPFIA2 LIN28B ARHGAP26 PLCZ1 SEPHS1 PPP1R27 SPATA17 PGM3 RANBP9 COL6A2 LMX1A EPHX4 SLC32A1 SCN4A UTRN SOD3 FBXO42 SRMS RSL1D1 PEPD CPB2 PLEKHG1 LRRC4C CALHM1 FRMD7 CEP76 RUSC2 MAPDA HELZ LSM4 KCTD4 DHRS7C MFSD11 PTK2 CPLX4 FABP2 GPATCH8 DGKI VSX1 DUSP29 USP31 DPP6 GRIA3 GPM6B ACTL6A GPR26 KDM4B GBX1 ADGRG2 FADS3 C9orf78 KRT80 RAI14 GUCY1A1 AUP1 TLE3 EPYC CHRNA6 WNT7B PRSS35 ESRRB TFAP2B NR2F6 SAV1 PAN2 MINAR2 C1QL2 BOC CYP2U1 POLQ VIT IHH LHX9 ANKRD17 ZNFX1 NDUFAB1 SUOX PSMD11 HOXB6 ASZ1 PRDM14 AGTPBP1 ALPL TRIM55 PANX2 RFX6 GALNT7 WBP2 ARMC2 VWA3A SF3A1 QARS1 COL2A1 ZNF462 VGLL4 CSRP3 FOXP1 TPPP3 CRLF1 CDH1 GRM7 MLLT10 BCL9 HACD3 ABRACL OGT CLDN19 SPDEF ZFHX4 RFX2 CFAP100 SCN8A RPTOR GID8 NHSL1 ADAM12 KANSL1 TCF21 SIM2 NGF LTBP2 GSC CDH4 GSN SLIT2 DNAH10 IGSF6 SLC38A2 GNPDA1 RBM39 SUCLG1 NDEL1 SCAF4 OGFOD1 DLG5 GALNS FKBP6 EGR4 CTNNA3 STK32A PAPPA2 CHRNA4 ATP6V1G3 HTRA3 RGS8 GPR12 TIPARP ADCY5 NDC1 SNAI1 MYBL1 DRC7 ASPN OPRM1 BTBD6 TBR1 NUMB CHRNB3 ORAI1 SAMD7 SLC35F4 TMPRSS9 SLC12A5 RFC1 ECSIT PRKAB1 DHX58 CLDN14 NEUROD4 CACNG5 PRRC2C HEPHL1 DOCK3 RBPJL SIRT1 METTL9 BPIFC ATF1 GRM1 KCNQ4 CLEC3A RSRC2 ZDHHC5 FGF23 DDX55 KHK PLXNA1 DDX1 MECOM C18orf63 NPRL3 LRTM2 ZBTB46 CEMIP UXS1 CERS2 CRAT EBF3 CRTC1 PPP1R10 RHCG TRAPPC12 RHO CALD1 UBL7 LTF GABRG2 TRIO WNT8A SCG2 KLF10 DDHD2 MRPL37 DDX25 LAMP1 TP63 DDX52 RAB7A PTPRQ BCAR1 RRH KCNIP1 UQCC1 RRN3 KCNS2 CLDN16 TPH2 TBX18 ILDR2 PRDM10 GJB5 SRP68 BTBD19 TSKU PEX5 LARP1 PTGR1 NTF3 MASTL RD3L CHRNG ACAA2 TET2 PDIA3 ARRDC1 HMGCR FRA10AC1 GRK2 CSMD3 GNB4 SLC9A1 RNF180 MEGF11 BEND3 PRDM16 PAX2 LMX1B GJA3 EXTL3 NOLC1 FGG ARHGAP24 POU1F1 ACVR2A SPP2 CMSS1 IGF1R CDH10 SQSTM1 WDFY3 HELQ HOXB7 LRRC10 MAST4 HOXD8 XPNPEP3 COL26A1 DDOST GIPC1 NKX2-2 GADL1 CAMKV GRIFIN DNAH5 SREBF2 RAB11FIP3 GATAD2B MDFI HAO1 SLC6A5 G2E3 LRRC18 PICK1 OVOL2 KDELR3 RGS13 MSI1 PHTF2 CCNL2 PPP1R3A RPN2 GAD1 LOXL4 RNF182 TMPRSS15 IGFBP7 BNC1 COPG1 ELP4 CPNE8 DOT1L GPR119 LEAP2 TMEM174 ORC4 PAPPA HMOX2 SCIN TUT4 HYLS1 PUSL1 ATP1A1 NCLN GLP1R MAP3K5 CA2 CCK VGLL2 KCNG3 GBF1 R3HDML POR FLNB SETD5 APP NUP37 TLK2 SVOPL FABP6 MYO3B PLSCR5 NCOA6 GJD2 SLC26A11 TTC1 ANKRD1 SETD2 WWOX CD2AP GALK1 DNTT ATAD2B CAV2 RPRD2 CDKAL1 USP5 DPEP1 SLC39A12 FABP1 TBC1D22B NGB THBS1 RRAD MSANTD2 MST1R HNF1A BARX1 CD34 DYTN RPRM TRAPPC4 RBP2 CAT HOMER2 FAM193B POU2AF1 COQ8A NMBR HGS PPIC TNRC6C HES1 CCDC18 ABRA TNR OGA PIPOX BAHD1 IGSF3 APOOL ASIC5 TNFSF11 SLC13A1 DLX6 MICU3 SACK1H LRFN2 TM4SF4 ITIH5 UPK3A PLPP4 GFRAL ZCCHC8 MVP LHX1 ERP29 HSD17B4 ERBB2 WT1 DMRT3 STRA6 MGA PRPF39 EP300 PIWIL1 DBX2 CPA1 SLC8A3 RSPO1 CD79B FAM81B IKBKB ARMC3 PDZK1 NEXN PPIL4 SPATA4 GATAD2A FAM163B SLC17A9 NALCN ATP6V0B IL12B CNDP2 SAXO1 BCORL1 SBDS GCG GOLGA3 WRAP73 PSD2 LUC7L3 DLL4 IRF5 NTSR1 PDAP1 ISL1 TP53BP2 BAIAP2L2 SLC24A2 ACP2 FGF16 EVX1 DLK1 GCM1 SLC10A2 LRRTM3 BCL9L LIN9 CHST8 KDF1 LAPTM4A OPRK1 NR1H4 UCHL1 LPO DMRT1 MGST3 ERC2 GATD1 MAS1 TBC1D19 GABBR2 INSYN2B COL8A1 RNF111 TTC7B MAP7 DUS1L EPHX2 MTF2 SLC12A1 SLC37A2 METTL27 NECTIN1 EBF2 WNT8B STMN4 PARK7 CDK12 ADH5 DVL3 SP4 GIMD1 TMEM214 MACF1 SLC24A3 SYT16 ERP27 PKP2 RAD17 CACNG1 CDH7 MDFIC2 CCDC137 SIM1 GPX8 HIVEP2 NDUFS1 SPG21 NEDD9 OVCH2 ZSWIM7 CA7 KCNQ2 CENATAC CARTPT KMT2C SEMA4B CALCR CDC42BPB ZPBP KHDRBS2 UBE4B DDX5 GJA10 MYOZ1 HIF1A TMEM259 NMUR1 ADAMTS4 DMRT2 LMLN SLC25A25 GSTCD RS1 CGA ANKH NSMCE2 INSIG1 PSMA4 HOXC6 AP1S3 NRBP2 DQX1 SIL1 CAPN15 CLDN3 PNN P4HB ANKRD34B SOST TBX5 NPY5R NR1D1 PCBD1 SEMA3A PAX3 CHRNA1 LAMC1 ROMO1 ENTREP1 NIBAN1 ALX3 LRFN5 SEC31A TMEM63B SVOP FHL2 ITGA1 LRP8 MYPN GDF10 PEX14 BRWD1 CYP1A1 TBX4 SLC26A4 CDC20B ASH1L ZFYVE9 PROSER1 ONECUT2 DPM2 SLC30A3 COASY HOXD10 CRABP1 TMEM114 KIAA1549L PAX9 RPP38 PCYT1B HDAC11 OTOP3 MAPKAPK3 PREP PAH CAPG BMP6 SOX5 PSMB2 TIE1 EIF1 DRD3 FOXG1 TBX20 EIF5B ABCC5 CHODL FKBP9 SLC46A1 PIK3CG CNOT2 ACO1 WDR13 LRP2 TSPAN13 TRPC5 ANXA10 RIN2 WNT3A FLII BSND NXNL2 BCO1 MIX23 HELLS GIGYF2 MYT1 CRYL1 ALG8 ADAMTS20 PDZD8 FUBP3 EIF1B OSR1 ASTN1 NFKBIE USP15 EOGT HSP90B1 GPR50 CYP26C1 DPF3 ATP6V0D1 CNTN6 TYR SOX17 NKX2-5 FSTL5 TTC14 SCUBE3 SLC25A1 MCAM CHRND SIX2 ALG6 RASGEF1C HADHA GRAMD1C POP5 ZDHHC22 HSPA9 ZNF692 SLC19A1 FOXJ2 IAH1 INKA2 ASB4 NR5A1 LRRTM2 GATA4 WIPI2 ASXL2 NR4A3 SGSM1 LHX3 TRMT2A TMEM209 BARHL1 CNPPD1 ATP2B1 PDCD10 SLC15A1 SMC2 MAST1 C22orf23 ACO2 AMOT URI1 SLC25A12 LAG3 EIF3F LVRN TEKT5 MAMDC2 TMEM135 RFWD3 GGA1 UTP23 FKBP5 ISG20L2 POU4F3 HCN1 GPHN AMPD2 MYOM1 TGM6 IRX5 TBC1D1 FCRLA SLC38A10 DLX1 SVIL MRPS30 PLEK ITSN1 AMPH INTS9 NARS2 SLC4A9 FBXO5 DLX3 CHCHD1 MYO1D SLC6A15 PKNOX2 SLC35F3 MYMK HYOU1 ATP6V1C1 TMEM131 ZC3H12D MC4R EFL1 TIMP2 TOB2 TCF3 MGST2 TULP1 NSG1 GLRA2 IL6 CYP11A1 BACH2 PCSK1 CHRNA3 KCNV2 SIX1 CCN1 FDX1 TMEM41B PLEKHA2 CFAP77 SYT9 SRPX ATP12A CREG2 PTPRZ1 DLX2 SORCS3 PLEKHA3 KAT2A LRMDA ACAT1 ALX4 FOXA1 KIF5A POP4 PYROXD2 IGF2R DDRGK1 RIC8A IFT81 HOXC4 LMOD2 CUBN LRP1B GLRA1 MYOZ2 R3HDM4 CYB5A LYPD6B SYNE2 SCN10A CSNK1D AP1M1 EXO1 KDM3A HDAC2 ARSA ANO3 CCDC172 ANGPTL4 GIP SOX9 SNTG1 TNC HOXD13 CHST11 PAX5 SLITRK1 SOBP CHST15 RAD9B DIP2B BMP10 TRHR SNAP25 LGI3 INO80 EIF3L THRA CCSER1 ECEL1 AQP9 MYT1L DTNA PDP2 RFX8 KCNN1 MAPK8IP2 QSER1 CALHM3 CNTN5 HJV SNCG KCNK2 WNT7A KDELR2 OLFML3 MSMO1 FHL1 MRPL3 TYSND1 DGKZ JMJD6 AIFM1 RGMA HOXB13 RARS1 CDC6 RIF1 KIF1A B3GAT2 IGSF11 RASGRF1 IFNK ESF1 HOXC9 OTX1 IDH1 COQ9 FGF5 HOXB9 CLK1 IFT56 DPF1 KCTD19 GRIN2B NAP1L4 HNF1B EPHA1 DPP9 PIK3C3 BTG4 TNRC6B PLCB4 DCN CSGALNACT2 DPYSL4 SPRED2 FITM2 PITX1 SH2D5 GABRA5 ITPR1 KCNK1 RAC1 DARS2 STXBP3 SLC35H1 EPHA4 ELMO3 ENPP3 NAV1 GCM2 IL33R SLC5A5 HTR2B NPY2R MCF2L LYN SMARCB1 ETV5 MBOAT4 HES5 OSBP RET AURKAIP1 TTC39A UACA ILDR1 ELF1 MVD GEMIN6 GOT1 KCNH5 CENPP SGMS1 PDC MXRA8 SETBP1 HARS2 GDF5 FRMD4B CLVS2 EXOSC8 SCRT1 TFF2 CREB3L1 ELMOD3 PLPPR1 SLC18A3 GABRA1 GRXCR2 GPC5 MAP7D1 CLDN18 SATB2 DNAI3 SCNN1G USP8 CPSF2 BCAP31 C8A DIPK1A CZIB CADM3

Column: mmc8.xlsx-All_conserved-Unnamed_8
Genes (998): HDAC7 RRH SAP130 CABP7 RGS14 BMPR2 DUSP29 LRP8 MAEL PREP MTMR4 TWNK DCPS METTL3 RUVBL2 NOC3L TMEM185A CDC73 BROX EIF2B4 IFNE ENPP2 CDK17 SRM PLEKHA3 TBL2 TOX3 KCNB1 APAF1 USP38 LETM1 RRN3 CYTH3 SLC25A3 SERPINI1 POLH MFAP2 SP1 RNF13 GIP PDCL2 SLC30A6 TRAPPC13 KLHL27 REEP3 GTF2H5 ZBTB17 FGF23 RD3L TMEM165 SDF4 STX12 IL21 MRPL45 PRKAB1 ABCD3 CLDN14 UBQLN4 DLX6 FGG CNTN2 LRRC8B EIF4G1 NAP1L4 SLC35B3 TINAG CASP8AP2 KPNB1 PCBP2 BRPF1 PRDM6 PCMTD1 DPH5 PIK3CB TFAP2B ATP6V1A IGF2BP1 SEMA4D MAP2K6 GPR183 TASP1 GFAP NABP2 TCF7 TMEM198 ATP6V1C1 STRN3 BMPR1A AGXT2 OTX1 THAP1 CAMSAP2 SLC38A2 DCDC2 MEGF11 AMPD2 EML3 PLEKHM2 PNN GABRG2 SLC40A1 PRDM14 BARHL1 SNRNP40 ATP12A UBAP2L TIMM50 CBLL1 LHX9 ZDHHC16 DMC1 UCHL5 SLC10A2 RAB3A YJU2B VPS51 ALDOB SLC17A5 CER1 AARS1 RNF41 INSYN2B DBT NCOA5 NMI FGF9 SPG21 PPP1R3A CLEC16A ARL15 CDX4 MTMR12 LACTB GINM1 EHD2 SMCHD1 NOB1 YLPM1 VTA1 CREG1 MAP2K3 PRPF38A WDR72 DNAJB4 ABHD13 NAV2 WNT5A CUL4B TRAPPC8 SFXN2 TXNRD2 CERT1 MAP3K7 TBR1 KCTD6 TMEM41B VPS41 FGB TMEM163 CENPW KIF18B AACS TRAPPC11 LUC7L ELF1 ABCF3 ASB7 ISLR2 TMEM174 PACSIN2 ALG8 DCUN1D4 CDC27 PSMD2 MYC RIPK2 SPATA17 HS3ST5 PI4K2B FAM81B RUVBL1 DOCK2 CCDC91 PPP3CB SLC16A13 MAP3K5 CD47 SLC39A6 SOCS5 RCN2 KLHL1 FRA10AC1 MSMO1 SHOC2 BIN3 PRCC MIOS MTF2 CPT1A UBLCP1 TSPAN14 AHSA1 IYD SAXO1 MCOLN2 LMOD2 C1QL4 PI4KB ISL1 GRB14 SLC25A12 TM9SF3 CHKA KPNA4 CHMP2B ITGA3 TRMT10C MSL1 TLE4 BEST3 SLC44A1 CDC14A KBTBD8 FBXL5 BCAP31 UBXN2A UNC13D HOXC11 FBXO30 GABRA5 CSTF1 BLZF1 MYO1C LHX1 PMP2 TMEM38B GNS GALNT6 SV2C TANGO2 RIPK4 ABI1 OTP IPMK LRRC3B CENPH KANSL2 TRIM41 RICTOR RARG MINAR2 THG1L XYLT2 KDM2A PAPPA2 MAS1 PAX6 MFSD11 PPP2R5A DDX17 USP33 ZCCHC8 RGS7 COPS7A ARRDC4 ARX LPXN VPS39 SLC35B1 TBC1D22B TRDMT1 TLE3 PDIA3 TIE1 SMG7 DBX2 EN2 IFT52 STMN4 GJD2 COL1A1 CYP7A1 ODF2 FADS1 CERS2 MAN2A1 RPS6KB2 FMR1 GABRA4 FOXG1 VPS35 MC4R APOO GET1 SIRT1 SLC30A7 CALR CDH5 ANKRD27 ZBTB43 SSBP4 AKAP8L FBXO9 APOD MEAK7 STRA8 N4BP1 UBE3C MARCHF6 MBOAT4 SMO SLC9A9 SSRP1 TTC1 CUEDC2 RGS10 PCDH1 EDRF1 ZNF654 LPIN2 GNPTAB NUDCD1 CKAP4 INPP5F DIPK2A GEMIN6 ZWILCH SLC38A3 SMAD5 HOXC6 LOXHD1 UBA3 CALCRL CLINT1 CDC37 CAB39 IRX5 TMEM33 YJU2 HTT HPD KLF5 SEC22A SAMD11 WDR48 BSND SPATA16 GALNT1 GALR2 APIP SLC18A3 NOLC1 ATG5 ZBTB33 TMEM128 FAM120A GRIFIN ZNF362 NAV1 LZIC TFB1M NAA15 SYT10 FMNL1 ASCC1 LRPAP1 OSBPL2 PIK3C2B RASGRF2 LMBRD1 EVX1 ITGBL1 ZYX ORC5 LBR ZNF507 SQLE HK1 CDC50A TBX4 MPP1 GPATCH8 ZDHHC6 NFKB2 TNS2 FBXL12 TDG BTBD1 CNOT6 CUL2 PPP4R1 B4GALT3 NTRK1 ROCK1 TRMT11 NPEPPS PPP2R3C USP6NL NMBR ARL13B GUCY1B1 ARL6 TRIM23 SRF USP7 TMEM192 CEP250 ATPAF2 TRPA1 AK1 PHF6 SCRT1 VSTM2A RORB ASCC3 CALCR PLA2G12B PROS1 DNAJB9 TRAF3IP3 TM9SF2 SIX2 GC ASAH1 DCTN1 OTC MMADHC CMSS1 PLCG2 NYAP2 POLR2C MMACHC EMX2 PRKCI CEP43 PITRM1 PIK3CG AHSG METAP1 DMRT3 CPLX4 HDGF COQ9 GJB5 AHCYL2 IBTK ZNF777 NOL11 CAT EIF3E GRIK3 RANBP9 DHRS7C TRAF6 GPR18 ANXA10 RP2 DDX54 CAPN8 MICALL1 TULP3 HOXD10 MYOT MAP7D1 ARFGEF2 DLK1 CGA GPR26 OXR1 GSPT1 ECEL1 CCNI ATAD3A MAST3 KCNV1 CX3CR1 MDFIC2 DRAP1 SST SAP30 SIN3A AASDH PPP2R5C DECR1 OSBPL8 CPT2 GMPPA CLASP2 ABCB7 FARSA FAM222B LIMK1 CEPT1 ILKAP TDRD5 PTDSS1 TRPC5 ALG3 ZC3H18 PLEKHO1 KANSL1 SHROOM4 C9orf78 TAF6 UBTF OPRK1 LMAN1 SLITRK1 TRAF3 PTCH1 SNIP1 ARSK MTMR1 OXNAD1 SSBP1 PDXDC1 SLC25A48 PRMT9 BUD13 EFTUD2 NADK2 ITGA4 HNRNPLL FKBP5 SCYL2 NR2C2 TGFBRAP1 FTCD NFYC TPP2 ZNF513 CREB3L1 TMEM39B NOL7 GRIA2 GYS2 SLC38A10 RASA2 PDP2 DNMT1 MTPAP CASC3 ABRACL GATAD2B NUP37 BCL9L EVC2 GARS1 BRD1 SACK1C GMEB1 ARHGDIB SLC39A9 ARFGAP3 ICE2 SP5 DAG1 DGKZ SPATA4 CCNK UBE2Q1 ODR4 MLLT6 MRTFA PKNOX1 RAPGEF1 NFE2L1 ALG5 VPS72 LRRC10 YIPF4 PPIP5K2 TMEM240 RNF44 FHIP2A NXPH2 ATG7 NCAPD2 FGF18 CUL5 KCNK16 INAVA DNMT3A DDX1 PCID2 LMO1 HOXD13 ZC2HC1A NPY CYB5D2 STOML2 SLC37A2 SLC35F5 MRPL22 IGSF11 MYMK FBXO8 HMGCR PIAS3 MAIP1 TRAPPC9 SYAP1 RRP12 ABHD5 DPF1 VPS11 HMG20A TBX18 FNBP1 MATN2 STRIP1 SOSTDC1 TTC7B DERL2 VPS26A GIT1 RALA KCNH5 ISYNA1 LRIF1 MEF2D YTHDF2 BNC1 RPRD2 HEPACAM RBMS2 CDK5RAP3 CAMSAP1 AHCYL1 VSX1 STC1 TFAP2A NHLRC2 GATA4 MYBL2 TFAP2C HMGCS1 CCS RTF2 AEBP2 ARID3A SRFBP1 DLX3 WRAP73 HNF4G LACTB2 DLX5 CGRRF1 ACOT8 DOK4 ODF1 TGM2 RS1 HAND1 CARTPT L3MBTL3 CPA1 NRF1 SAMSN1 CD164 PLD5 ARAP3 ATP11A SHQ1 LRCH1 SYF2 MATN4 MGAT5 SACS CCT7 FOXA2 IPO13 RNF38 SEPHS1 PDK2 ARHGEF11 PAH FOXN1 HOXC10 GRIK2 CERK LYN CTNS PRPF8 FASTKD4 PTPRC HOXB13 BFAR BCORL1 BRPF3 BRD2 PDZD8 DMRTA2 DDX59 RBP2 PIGK ADNP2 MYPN CDK14 KCNA4 CSDE1 PANK3 PSMD11 TRHR SIM1 SH2D3C DYRK1A THOC7 SIK3 FRS2 IK CDHR2 VPS16 IDH3B TMEM72 CAV3 MAPKAPK2 LARP1 BDNF ZBTB49 SACK1F CYTL1 MARS1 INHBC RSL24D1 SLC25A28 ATXN7L3 FBXO3 RAB22A BCAN NEIL1 SETD6 GLE1 TBX5 ZFP36L1 ARMC8 KATNB1 SLC23A2 PGD BCL9 RAC1 PLCL2 SPAST HSPB3 EPS15 BAG4 MYOZ2 FLII SCFD1 ABCE1 RDH14 TRAPPC12 APLN XPO6 EOGT NAF1 CHFR TIA1 IDE POLR3A TBC1D23 SLC2A2 PKNOX2 PHF2 NUMA1 MSX2 MED24 IDH3A FBXL4 ELAVL2 NPR2 HNF1B ACVR2B RNF115 RAB1A TGDS ASF1A PDP1 SLC37A1 EIF4E OR51E2 MED19 ARHGAP45 STT3B PSMA5 SAE1 GGPS1 SLC6A12 KLHL5 DMRT1 DYNC1H1 PSMF1 BICRAL BARX2 RAB9A MAP3K1 OGDH MKKS UPK3A LIG4 SYDE1 MEF2A KIN USP48 TM7SF3 PITX1 ATP13A3 UBOX5 WDR37 FGF16 BIN2 ALG6 MBTPS1 PI4KA VBP1 SH3TC1 SLC7A14 CFAP77 TFEB ABCG8 RAB33B SMPD1 PPARGC1A GATB GOLGA5 ARID4B SSTR5 TMX3 CARS1 NEU3 TCOF1 CKAP2 HJV PDCD10 CDC20B MARF1 IFNAR1 CIB1 LGI3 DLX1 BMP5 RYK DNM2 NUP210 HELQ OSBP FAM117A MBOAT2 MANBA HDAC3 BTG4 PLCD3 RARS2 SUGT1 MTMR6 CCDC172 PXYLP1 RGS18 MCOLN1 PTK2B PRKAG1 ADGRG5 USP15 XPO4 DRD5 SMARCC2 PRMT3 NSMCE2 MYADML2 MCEE TBC1D15 SOCS7 NGLY1 EGR4 KAT2A TMEM52B PRDM4 PEX6 MED23 MREG MAPK8 JADE2 ALX3 CLDN19 GSTCD MYL9 PAF1 IFNGR1 MTM1 KANSL3 GSC ZNF687 FEV MAPK1 UBE3A BACH1 HM13 XKR7 DICER1 IAH1 TNR HGS MICAL3 PPP1R10 FETUB CHRM5 CBX4 VEZF1 PROSER1 RANBP3L CCND3 ERO1B DDX23 EXOC5 DRAM1 URB2 INTS3 WWOX XPNPEP1 SETD3 FCHO1 CXCR4 THRA DCUN1D3 MCUR1 PIK3R1 PIGT DERL1 PATL1 UFL1 GLRA2 QPCTL SEPSECS DCAF13 RGS19 L3MBTL2 HEY2 ATP2A2 SLC38A7 ZNF692 SLC26A2 RBM22 TMEM70 DAPK2 WNT3A KBTBD13 RAD21 MRPS30 RNASE10 NRARP C15orf61 ATOSB RHOT1 MMEL1 FBXO42 PEX13 CD81 MED12 CLK2 PDHX CTSC MXD1 AP4E1 CENPP SPRED1 OTULINL NR1D1 HEY1 AKT2 AGPAT5 BTK STIM1 SLC32A1 HAPSTR1 NIPA2 SAR1A TAB1 PLCG1 CFAP144 SLC5A6 BPIFC CASD1 SRSF11 GSE1 CREM FOXA1 FOXF1 SUGP1 NSDHL PDAP1 ILF2 TAF5 FAR1 CNOT4 TSHR HOXC9 NOG ATP2C1

Column: mmc8.xlsx-All_conserved-Unnamed_9
Genes (996): FGF5 RABGAP1 PRR7 BBOF1 CALCRL LAMTOR2 RBP2 CSDC2 KY MSANTD4 RUVBL2 LHX3 BCS1L USP43 PTPRE CLK2 CHAC1 SAXO1 DPYD ALDH8A1 DLL4 FZD9 PARD3B SRPRA TNFRSF1A TH RAMP3 CNGA2 EIF4G3 PFKL TRIM67 DNAI7 CIAO1 E2F7 NEK4 SLC5A5 HORMAD1 JDP2 MLXIPL COCH SHC1 GLI1 RAD51 ALPL PDE12 SLC7A5 ETV6 CNOT2 SGSH MSTN ZNF800 IFI35 GFAP ST6GALNAC4 FAM20C MET MYCBPAP CD93 CDK19 ITIH5 FYN HYAL1 C1orf210 SNCG NFKBIB WNT9A GATAD2B ITGA7 HOXD10 NAA20 NUDCD3 SNRNP40 PIGU GALNT18 OLFML3 ADRB2 MRI1 COG2 AMOTL2 WLS ATG101 MAP3K21 MSS51 CYP11A1 DEGS2 KAT2A LBX2 PEF1 RANBP9 GALNT7 ATP6V0B NKX2-3 DRC9 ASAH1 NELFE TFCP2 KLHDC8A PIAS3 CRABP2 ZPBP RGS21 FGFR4 GRIN3A ADAMTS15 EML3 CDK2AP2 G6PC1 CRTAC1 MTFR2 KLHL3 ABHD6 ZNF319 IER5L WNT5A ODAD2 TNFAIP8 KLHL30 RPUSD1 CYB561D2 CRYBA2 ACKR4 LHX8 RASGRF2 DES TNS2 THOC1 TBX4 TWF2 MSANTD2 DNASE1L3 SIGMAR1 PLAGL2 TOP2B MARCKSL1 SEMA3B OTUB1 FGF23 SLC38A8 GAPVD1 SLC18A3 PLTP KCNT1 BDNF RAB7B TDRKH SLC2A8 NHERF4 CFD GPR12 TMEM161A CTSS SYDE1 RHOJ HAPLN4 IKBKB CCT6B NFE2L1 SPDL1 RARG EFNB1 GIMD1 AVPR1B RARRES2 GPATCH8 CNEP1R1 DYNLL2 AHSG PRDX3 CCDC127 NID1 CEP131 IQCB1 RTKN BLOC1S4 EIF3G RALB AMIGO1 TBC1D12 PRRG1 NRXN1 CYSLTR1 R3HDM4 BEST3 PTGR3 GINS3 A4GNT ORC4 QARS1 CCND3 RAP1GAP2 AQP3 CAPRIN1 CHAC2 ADAMTS19 SLC44A1 FICD SPP2 PIPOX FDX1 HS3ST2 SLC9A9 TMEM174 CRYBA4 HTR3A DLD UNC93B1 PROS1 RRH B3GALT2 DRC2 ATP6V0D1 RGS18 NGF BCAR1 C9orf72 ENPP2 RSAD2 OTOP3 SMPD1 SFRP5 RARA KANSL2 ACVRL1 CDK10 DIAPH3 KDM5A SHROOM4 SASH3 GAL TSGA10 MALSU1 HNRNPA0 SHKBP1 KANSL1L PLXND1 F13A1 FABP1 LMF2 ETNPPL NIPA2 FKBP10 C1QA TRIM3 ADAM12 SLC13A1 SYT10 IRX6 C8A FAM184A LRRC10 SLC35A1 GRK2 MBOAT4 TRAPPC4 PLEKHF2 IL2RA DRD5 P2RY6 CRYBB3 RASL10B ZNF362 TAF5 ARHGDIB TNPO3 CAMKMT CDH5 FLRT3 CEP55 ENGASE LTBP1 FNBP1L RNF38 SSBP4 HOXB5 ARHGAP39 ARSI OSBP LCA5L METTL25B KERA MRPL43 AICDA LRRC15 GHDC FBXL16 IL21 SH2D4B MEX3A CSF3 TMCC2 CD86 GFOD1 AMN1 HYAL2 HARS2 MRPS12 BMP10 ARMC3 PDE4D SUOX TRIM62 CTSC AUP1 GINS2 DIS3 PNKD ETV3 SLC5A12 SLC26A8 EGFL7 CAPN15 RAI2 MRPL3 HOXB6 RAB25 DNAH5 SSTR5 TMEM52B AKAP8L PIH1D2 DNAI1 NAMPT RAD9B FABP7 PRUNE1 SLC6A4 ALG14 CCR10 CLVS1 EDN2 CCNL1 WASF2 MDFIC2 MTX2 PLEKHM1 TGFBI ISLR ACTA2 FZD2 FFAR2 GALC THBS1 ZNF513 ZWILCH FOXI1 KCNJ15 SEMA3F SCUBE3 CLSPN FUCA2 ISL2 AP1G1 ATP2A2 ANGPTL2 CCDC122 SPDYA CDK12 CTCF FAM180A TMPRSS13 ZDHHC18 SNRPC HTRA3 MYLK NECAB3 DDIT4 FIBIN CRP ASPN CNR2 NAXE WNT8B EDNRA KLF5 TLCD2 AP5S1 MSX1 CDH1 HEY1 GADD45B GKAP1 DQX1 TMEM132E RAPGEF3 ACP5 CDHR2 VPS36 RBM46 RNF115 HOXB13 SIGIRR HCLS1 WAS ZDHHC22 RASIP1 REEP4 SFXN3 DEK ECSIT TCEANC2 STOML1 PARS2 IGFBP1 KDF1 NARS2 CFAP221 PDSS1 ITGA8 CUL3 TBX3 RCC2 SAMSN1 ADAMTSL2 FBXL5 ZMYND12 CREB3L1 KCNE5 METTL15 ID3 SLC19A1 NABP2 ST3GAL1 TRAF4 DUSP23 KBTBD13 ZMIZ1 ACBD3 ENPP7 DND1 TRPT1 STAM2 WBP1 SNX33 ALX4 ST3GAL2 PDPR ADRA1B TOMM40L NFATC2 ILF3 APBB1 FAM43B TMEM198 PYROXD1 ISYNA1 RBM15 CACNG4 STK11 STRN3 UPK1B PNPO DBT GNB1 CHAT TAF1C SUMF1 FOXK1 RFX5 SLC25A28 RIN2 S1PR1 SUV39H1 UQCC6 MTMR11 DEPDC1B MRPS22 TMPRSS3 LZTS2 ZNF609 KCNS1 TIGD5 CHRNA7 TCFL5 WNT2 TIMELESS PACRGL ZBTB17 PIGT SEMA4C TCIM GIP SLC30A6 TBC1D9 MARF1 PANX2 FAM167B LIPT2 LRRC71 GPR183 ESCO1 NKAIN3 NOP53 ANKRD16 DRAM1 PFN4 CREB3L3 AGMAT KAT7 LRRC52 UBA3 JCHAIN POR AMIGO2 SLC16A5 EXD1 NTS F2RL2 TXNIP ACTL6A IMP4 PTPN9 TMEM248 OTP UPK3A ERC1 TMEM33 EXOC5 KCNN3 TM9SF3 PIRT TFIP11 QSOX1 NAB1 NEK1 TGFB1 SPATA17 PDGFB TASL PSMD12 NUP155 ERP29 VIL1 CAV3 RAB11FIP3 ALB C2orf69 XPNPEP3 RAD23A TOPBP1 CCN1 MANSC4 CHCHD1 ACSM5 RASSF7 NCF1 ARX CTDSP1 MCAM CDC6 SLC23A1 TOX3 FTMT EGR3 THUMPD3 CA4 GORASP2 MCM5 PSPC1 PGGHG SRPX2 RSPO1 SETD2 KCNJ13 SPEN GJA8 TTC7B CERCAM GATA6 NKX2-2 PHTF1 SLC16A13 USP7 TMEM79 GIPC1 ANPEP SCAF4 CREM GPR82 ZDHHC15 C9orf152 ST7L DLX2 CDH11 RAB20 MINDY1 MAST1 ARFGAP3 CLEC16A PGAP3 EPHA8 TBXA2R SPAG6 GJD2 RILPL2 PTGS1 CLDN14 APOA4 COL5A1 WNT9B COLEC12 NOS1AP CHRD SLC11A1 TYK2 TTC29 ANGPT4 FAM110D CDKN3 PDE6D SSR2 SMC6 SCRN2 IHH HSPG2 RBP3 MED19 GPR137B STK31 SST TEPSIN SLC38A3 VPS37D TMEM51 RS1 AAAS HES1 METTL23 ACOT8 RABEP1 SAE1 SH2D1A DOHH MAP3K8 RAE1 MUSK METTL18 STRA6 ARHGDIA KCNH5 FPGS SDF2 LAMP2 COLGALT1 SLC51A STC1 PSMD11 CUL2 IFNE TIMM50 GPR171 PAG1 ARHGEF11 CARD10 PLS3 NUF2 EBF4 BSN CDK9 MARVELD3 PLAA CISH CSRP1 FGF22 WASHC5 PPP4R3A CWF19L2 TRAT1 EPHA2 BCAP31 TAF6 HSF2 RD3L GRPR FOS WDR54 ZBTB24 GALE IKBKE HEMK2 MED11 MBIP WNT7B SLC15A5 TDO2 RELA GAR1 TFAP4 SP5 ARCN1 ARHGAP35 KDM8 GFRAL TNMD KBTBD8 PDCD10 MIEN1 IL7 R3HDML JHY SRF GRK3 HIF1AN CACNG3 IFT81 LAPTM5 DGKG MEIOC GALNT3 VMO1 MEGF11 GKN2 HSPB8 CDX4 BTG1 PIWIL1 ADAMTS4 FH ALDOB TMEM61 OTOF LLGL1 NR1H4 DPT TNNI2 SLC61A1 DCAF1 SLC17A8 NFIC GSPT1 DR1 PLA2G4A ANGPT2 DOK5 ADAMTS12 TST ZMYND10 PPP1CB GPR158 NRBP2 XPNPEP2 SAMD14 TCF21 DNAJB12 ABI1 SPRY2 USP6NL TSHZ1 ATAD3A TBX20 NOX1 CCDC61 GTPBP4 WAPL KIF3A NPY2R PDC RPS6KB2 ITGB6 TMEM132A SNX14 FLOT1 VWF ERBB2 CPEB3 SUPT6H NECAP1 DMRTA2 EPHA3 TESMIN SENP6 IDH1 ANO8 LYPLA2 SOCS3 GRM7 FETUB YEATS4 SERPINE3 CABP4 NEK2 KCNF1 MIP KLHL40 GTSF1 ZNF318 ADAMTS1 NFIX FAM114A2 OGDH NKX1-2 KIF2A USP2 RNF41 GAS6 SCFD1 FASTK OLFML2A CAB39 EIF3E CBLL1 MYADML2 MC4R MICU1 TMEM223 ACTN4 MAFF KBTBD12 TTK RAB3A ASTN1 CACNG7 SLC34A1 CLXN TNC DDX4 DRC1 FBLN7 NEUROD6 MON1A IP6K3 ROCK1 GDNF MST1 CYBA TEX12 RHOH ATXN7L3 SV2A BUB1 U2AF2 POU4F3 RASSF10 TMEM204 GCDH WIPF2 LHFPL4 CSRP2 CD4 FOSB FABP2 RNASE10 SPRYD3 SLC26A3 PCYT2 SRGAP3 SAP130 GLA PSMD3 SNW1 C1QB ABHD17A HSD17B7 BLK C1QC KMT5C RBPMS PVALB OR51E2 HDDC3 NHSL3 PNPT1 UROD SERPINC1 NHEJ1 TMEM100 FKBP9 UTP4 PARD6A MRTFA CHRND SLC43A3 ARHGAP18 SLC35B3 TMEM252 ZNF687 SLC2A10 YIPF5 MFAP5 PLA2G12B ECT2 LITAF SEMA4B GABRA2 OTUD3 FSD1 RIBC2 LRFN1 GJA5 RGS4 POP5 GAD2 DCAF15 HMMR TADA3 PMP2 TBCK CCDC43 FBXL12 RDH5 MINAR2 NRP1 LRRC2 PUSL1 CBX4 SH3TC1 PLK1 STING1 STX6 CAPN1 FBXO4 CYB561A3 NDUFS2 EPN3 IQGAP3 NOB1 CCDC88A RGS7BP FGR POLR3H EXOC3 KIF5A FUT9 CYP26C1 THSD4 NIBAN2 MPV17L2 IL19 CTDSPL2 ITGB2 SLMAP DAD1 MC5R FSCN2 CHRNG MOCOS CHST11 MGAT4D SMARCA4 NKX2-5 DYNLRB2 LMO2 SFMBT1 TAF6L MST1R LMTK1 TINAGL1 TXLNA CALHM1 SLC38A11 CBLN4 NCOR2 XKR7 DDX23 SARS1 TWNK CNRIP1 OLFM4 ADGRA2 GPR119 TFEB SDSL WDR13 PROM2 NTMT1 MRPL34 H2AZ2 MARCHF4 TSPAN1 CNOT10 KDM1A DCAKD CCNE2 CCS EYA3 CCNL2 CARMIL3 FARSA KIF1A EHD4 TSPAN10 NR5A1 MSMO1 CREG1 METTL9 DNAI3 FCHSD2 NFS1 GLOD5 PI15 SMC1B VPS51 AKT2 LETMD1 SLC2A6 CSF3R PPRC1

Column: mmc8.xlsx-All_conserved-Unnamed_10
Genes (998): HOXB13 GPR20 PPFIA1 IAH1 CCR10 TMTC3 FEM1B ALX3 CGA LSM4 SLC13A1 RDH14 NFIX LRRC18 INHBC APOOL FGD6 DENND1B DCAF15 DTWD2 DCX GRIN2A RTKN WNT9B CFD LAMP1 SLC38A7 CDC14A IL16 TRPC5 DGKI HSPB3 CYBB ONECUT1 EPB42 YJU2B SSBP4 FASTK RABGAP1 MYH11 ESRRB PRKG2 PIKFYVE GDF5 GRM2 CYB561A3 PSME4 GDF6 GSC GJA8 PCOLCE CCNH MSN SLC5A5 KIF18B RFC3 FBXO3 RSPO2 GRXCR2 PDC EIF4G1 ITGB8 BCL9L SNRNP40 FASTKD4 HORMAD2 ASXL2 SLC6A6 KDM5B LONP1 AHCYL1 CCDC60 SLC16A12 DSP ADGRB3 SGCD SCLT1 DMTN GATA4 HS3ST5 HAAO NDUFS1 GSE1 NGF ASAP2 ECD TYR XPO4 DOP1A FAF2 APBA3 TECTB NABP2 GABRD IL18RAP PTGES SECISBP2L PCBP2 SEC11A CD180 CASC3 GATAD2B GOLGA1 CPB1 MSANTD1 CNTNAP1 SERAC1 SLC61A1 RS1 PTPN9 IPO9 THEMIS IQGAP3 ATP13A1 LIN28B GPR12 NFIC CCS MRI1 EPHA3 MED24 TRRAP SAXO1 GRM4 SLC38A4 ARID5A CHAT FGR TAF6L CISH GRXCR1 SMARCC2 RHBDF2 DNAJC5B KMT5C TKFC CFAP58 MAPKAPK2 TEKT2 PLEKHM3 GABRA1 AP1B1 SCUBE1 NSL1 RGS8 GNB3 STING1 CCNI BCORL1 MOGS GATA6 MRPL28 RPL11 NAGLU HM13 MAP1S SLC5A8 MAP2 ASH2L SLC27A3 TMEM214 GPS1 SHISA4 ARX TYRP1 PDE5A NRARP LRRC75A MIOS COL9A1 RBM14 MYT1L RGS10 C18orf63 MUSK KCNS2 PIAS3 AP1G1 LMBRD2 NOLC1 INSYN2B NGFR KIFC3 OXTR DTX2 CCNL1 TMEM52B ATOH7 NAA10 BRAF EGR2 CAB39L SEMA3C INTS3 DARS2 SLC25A11 EGR3 UBAP2L ODF2 TWF1 TWNK SYNPO IPO13 WAS TNS2 YARS1 IGF1R U2AF2 C1QL4 TGFBR3 C2orf42 DNMT3A ABI1 MACC1 LRFN5 HAND1 CAPG RASA2 SLK NR2F6 CPS1 VPS37D NEDD9 TCF15 TALDO1 LAMTOR2 RUBCN LRFN1 ITGA3 RNF44 MARS1 CCNT1 PSMB2 ICE2 KCNC1 KCNA4 ADGRB1 KANSL1 NEK9 MRPL43 SBF2 CFAP77 HOXC9 ARFGEF2 GJB1 BARHL1 TULP1 ATP5PF ARSA MALT1 WIPF2 DOT1L SLC22A15 SRM LENG8 PIRT FREM2 CCSER2 CRYBA2 NFKB2 COL1A1 PIK3CG SPINK4 DISP1 HYAL2 GLRA1 HELZ LBX2 PIAS2 CDC73 ATP2A3 CCSER1 KIF5A B3GALT2 GSPT1 TMEM259 PHEX NMBR ABCC9 CALCR CCNL2 UFD1 PIAS4 FLII FCRLA PSMD3 ATAD2B ALG3 ANKRD54 RAG2 LIPC HPCAL4 TMCC1 ATP6V0D1 GAL OSBPL7 MFSD2B RGS14 NAXE GRIK2 RORC RGR NAGPA VPS13D SLC2A12 ZBTB17 CDH10 MGA POU2AF1 CPB2 MLST8 SMARCAD1 CCR4 STK17B HINT3 HPCA PDCL2 DNTT SLC45A2 SEPHS1 PTPN3 CAPN15 ERAL1 PPP6R3 SYTL5 AHSA1 SPATA16 TMPRSS7 MOK MAP2K3 MYPN TNRC6B DNAI1 CLDN14 SF3A3 MED11 NFKBIZ DHX35 MYC METTL3 SUOX ANKRD13D RGS21 KLHL1 MEIOC TRPS1 GPR107 OLFM4 FGB MBD4 GDAP2 TFAP2A MRPL34 SAE1 GJA3 ATP12A SLC30A3 LPCAT1 PPRC1 PRDM4 XYLT2 GPR158 FGF9 RHCG AMPD2 KPTN EXOC6B TFAP4 VPS51 ABHD17A GRIK4 TNC NRP1 NXPH1 THRA DOCK7 FBXO42 SLC35B2 PNPLA6 GSDME SLC25A16 PCDH1 DNPEP ARL13B S1PR4 UQCRC1 CHEK2 ALX4 MARK2 ABCF3 PLK1 GPATCH8 MIDN TGFB1 MAN1A1 GPATCH11 FCHO1 TRHR STAT2 CNGB3 HTR3A GRB10 SACK1B DDX23 LMX1B FAAP100 COASY BCAP31 NOB1 CYP7A1 PHYHIP SHROOM4 IPMK RNASE10 DYTN PLBD2 SAP130 GYS2 GSG1 PAPPA2 SEMA4C CACNB1 NDUFB10 NKX2-5 SIRT2 IDH3B ANO3 NPEPPS BOLA1 SMTN MLLT1 DAD1 S1PR2 TRMT11 HAPLN4 FUCA1 NCOA5 SLC44A2 HOXB9 ADAMTS2 CDK2AP2 FGF5 SLC34A1 ZNF536 OGT ACVRL1 ARF6 PGAP2 HAPSTR1 RPRD2 BOC MRTFA BICRAL CPLX4 LRP2 VPS72 ACO1 CPNE2 RNF144B FBXO30 ERCC6 DLX2 IKZF3 XPO7 HECA MCRIP1 PREX2 CFAP144 A1CF TRAF3 TNNT1 PIAS1 SH3YL1 F9 DOLK KRR1 ZNF385A ZDHHC22 OTOP3 USH1G MYOZ2 SLITRK3 DNAH10 ATP5F1D SLC4A2 SMARCD2 MIX23 NYAP2 ABCA1 SP4 ANGPTL3 GNAI2 P3H3 RBMS2 TMEM61 DICER1 AGAP1 DDX42 HGD NAB2 FAM13B KDF1 SLC25A28 CERS2 MPC2 ASTN1 STAM2 NDUFS3 ABCG1 KCNQ2 DOHH TMEM39B DCTN1 ZFYVE26 CENPT HIF1A TEPSIN COX4I1 TPPP3 PPP6C SP1 XPO6 SEC24B NKX2-3 KCTD16 B4GALT3 C3orf38 E4F1 RSU1 MSX1 ECE1 PTPN4 SPAG9 KIF3A ATG9B MEPCE IFNG C2CD2L CNTN5 RBP4 KDM7A ARPC3 TRABD GNB4 HCK FAM135B BSND TRIM67 IMPG1 SLC6A15 YTHDF2 FOXN1 PFDN1 ACOT7 PIK3R1 RIC8A FETUB EPHA8 ZBTB43 HOXC10 CCDC102A P4HB LRRTM1 NFKBIB KLF8 DOCK4 CDH8 KCNK16 NUDC BANP ALG11 IDE SRF HOXC6 MGAT5 LIMK1 STAC3 NAALADL2 TMEM114 NXPH4 CCDC61 KCTD20 CCDC172 CALR NEU3 SCN10A SIM1 OSBP MMP9 NCOA3 PRDM11 NTSR1 VWA3A GRIN2B AK7 ASB15 TTC29 ARID3C B3GNT3 WRAP73 ECSIT GPSM2 PEF1 HTT GRPR AIP POLK ACAP1 HES5 CNP FOXN2 ASIC4 MCRS1 SEMA3B PATL1 UBTF PGD FLOT2 NAV1 CDON PPP1R37 MAEA GRIA4 MSL1 TELO2 SLC29A1 GRB14 ADRA1A ATAD3A WWC2 ARID3A TIMM50 PCSK4 SASH1 OTUB1 UBE3C PHB2 TRIM50 CRAMP1 ALDH4A1 CHRM2 PGAM5 ZEB1 SOX6 DNM2 HJV RER1 TAF6 SATB1 CHPF EXT2 ZBTB7A BTBD10 QSER1 NR2C2 TSR3 CARTPT CSMD1 CCDC85A CRELD1 ARFGAP2 SIGMAR1 SUPT6H SDSL CLEC3A ST6GALNAC4 PDAP1 PAX2 NOX4 UNC13D SLC30A7 HPD EVC2 FMNL1 NIBAN2 MBNL1 ADAMTS19 RXRG ITGA9 FBXL4 HSPB8 CSNK1D STT3A ING2 NCAM2 ITGA4 ATG4B MAST1 ISL1 SCRT1 SLC38A3 ST3GAL2 SACK1H IFNK SYCP2L FARSA MARCKSL1 PPP1R9B VMP1 SORCS2 ERGIC2 CDC27 CNOT4 CNTN4 SPDEF PRCC STMN4 USP38 MAP1B HMGCL KBTBD12 BAG4 KMT2C FOXP1 TMEM183A SSRP1 LHX3 SIPA1 ZFP36L1 ARFGEF1 TMEM59L LOXL1 ZBTB39 LLGL1 DUSP6 TBX4 MAP7D1 LRRC15 RORA SORCS3 SEC23A PEX6 CAPN1 ABCG8 CIAO2B PROX1 CABP7 MAX NRIP1 SPHKAP APOBEC4 UBR1 ARID2 GRIFIN TRPC4 GAR1 PDHX ASAP1 SIPA1L2 EGFL7 ADRA1D UBALD2 ZBTB7C PRDM14 DAG1 WNT10A DPH6 PRR16 TMEM39A CHST7 TLX1 PLCZ1 DNMT1 SAMD7 KCNN1 ZNF777 AFF4 WDTC1 CDC20B PPP1R10 HDAC7 LRRC49 SLC9A1 DLX3 TPP2 SYNE3 MANF RUVBL2 CD40 PTGS1 UPF1 RNASE12 ULK1 NUP210 FOXRED2 CENPK C1orf210 LHX9 GRM1 TNFRSF13C ILF2 ELMO3 EML3 SVOP RNPEP WBP1 AKAP6 ARFGEF3 NR4A2 IFNE PCIF1 ZNF598 PPFIBP2 RTTN BMP2 SSTR1 ARPP21 FAM20C NCKAP1 NBEAL1 CSK BDNF NOP14 MMEL1 ZNF276 PSMD11 AKTIP ST18 NUDCD1 MAPK8IP2 TBC1D25 ROMO1 GABRG1 LRRFIP1 CDC20 TKT ANGPTL7 IDH2 CRTAC1 SNRNP25 BRD2 KCNRG CCDC91 KAT2A CPEB3 RBP3 RNF41 ITPR1 POLR3A RUVBL1 CNOT11 TGFBRAP1 ILF3 DHX58 XYLT1 HCLS1 FHIP1B ACOT8 EMX2 COQ10A SMPD1 DNASE1L3 RAPGEFL1 IL17B MBD5 STRIP1 TACR2 ERO1A FAM180A ITGA6 INSC EXOC2 SORT1 FAM43A MGAT4A AURKAIP1 FRMPD4 NOP53 NUMA1 RARA CEPT1 GPATCH4 ITGAV ACTN4 TFEC RGS19 LHX1 IDUA WDR13 MSANTD2 TEX264 ZNF687 SYT9 USP5 PIN4 ANGPTL4 ST6GAL2 MID2 KCNV1 IL1RAP ASCC3 MEF2B PITX1 ANPEP PRR14L SLC5A7 MYO1A ZNF236 RTKN2 BTBD9 SCRG1 EIF1 LRP1B PTPN21 COQ9 MTF1 TMEM98 TRAPPC11 MELK CACTIN INTS15 DAAM2 MMS19 HSPH1 NOS3 ZC3H18 GHR SBNO2 WDR81 PDK2 AGL TBL2 SCNN1G DDX41 FHIP2A ATG7 SLC39A12 PARK7 ENPP7 STRA8 KCNK10 WT1 CIB3 KIF6 STRA6 NGLY1 LMNB2 RAD54L2 ZZEF1 ZBTB41 CYBA PLEKHM1 SLC35F1 CDC42BPA UNC45A TRPC7 SLC18A3 CBX4 ZDHHC16 ZNF513 DYNC1H1 OTOP1 RSPRY1 TMEM129 FZD2 SLITRK6 GFAP SLC44A1 LYPLA2 SLC16A13 ZNF362 EVX1 QPCTL OGDH KATNB1 NLRC5 AFDN THSD4 DDX54 ARRDC1 ERO1B ISLR2 PCBP4 PAF1 NOG NR2F1 ITGB6 IYD FOXP4 NFE2L2 PRKAG1 HTR1F MOB3B SNTG1 GIT1 LRRTM2 FTCD GMPPA EFNA5 IRF5 ABCB8 MATN2 PHC2 DOK6 RNF126 CYB561D2 GBX1 CTSA
